Paper: PMC9366222
Source: Rummagene, which extracts columns of genes from supplementary tables. Genes are given as human symbols even where the study used another organism, and not in the table's order.

Column: main.nxml--Gene_nomenclature
Caption: among which fragments of seven proteins were classified as RNA-binding proteins (Fig. 3A, orange; **Table 1**)  Proteomic identification of miR-137-bound RNA-binding proteinsCD47FUSHNRNPA2B1HNRNPDHNRNPH1HNRPRSYNCRIP
Genes (7): CD47 FUS HNRNPA2B1 HNRNPD HNRNPH1 HNRNPR SYNCRIP
